Paper: PMC12162404
Gene lists read by software from the paper's tables and supplementary files (Rummagene). Names were converted to human gene symbols, whatever the organism studied; row order is not kept.

Column: 12672_2025_2929_MOESM1_ESM.xlsx-Sheet1-Gene_Symbol
Genes (872): A1CF, AAK1, AAMDC, ABCA9, ABCB1, ABCB10, ABCB11, ABHD5, ABL2, ABTB3, ACKR3, ACOX1, ACTN4, ACTR1B, ADA2, ADAM12, ADAMDEC1, ADAMTS1, ADAMTS17, ADARB1, ADCY1, ADGRD1, ADH1B, ADH1C, ADNP2, ADRA2A, AFAP1, AFF1, AFF4, AFTPH, AGBL3, AHCYL1, AHCYL2, AIFM1, AKAIN1, AKIRIN1, AKR7A2, ALAD, ALAS1, ALG12, ANAPC16, ANKRD34B, ANKRD40, AP3D1, AP5M1, APEX1, ARHGAP26, ARHGAP29, ARHGEF10, ARHGEF10L, ARHGEF12, ARID4A, ARL13B, ARL6IP5, ARL8B, ARMC8, ASB7, ASXL3, ATG13, ATG16L1, ATG2B, ATP13A4, ATP6V1C2, ATP8A1, ATP8A2, ATXN1, ATXN1L, ATXN7, AVPR1A, B3GLCT, B9D1, BAG3, BAG5, BCAT1, BEAN1, BLOC1S5, BMP2, BNC2, BNIP2, BOD1L2, BPNT2, BRD3, BRIP1, BTBD7, BTNL9, C10orf105, C17orf75, C2orf69, C5orf63, C6orf62, CACUL1, CALML4, CAMK1D, CAMK4, CAND1, CAPRIN1, CASP7, CBR1, CC2D2B, CCDC191, CCL1, CCL28, CCM2, CCNT2, CCR4, CD164, CD207, CD2AP, CD38, CD3G, CD4, CD44, CD84, CDC14B, CDC27, CDCA7, CDH19, CDH8, CDK6, CDKN2AIP, CDON, CEACAM6, CEMIP, CEMIP2, CENPN, CEP85, CFAP47, CFL2, CHD2, CHD9, CHMP7, CHN1, CHRNA3, CHRNA7, CHUK, CIAPIN1, CLCN6, CLDN16, CLEC16A, CLEC2A, CLEC6A, CLIC5, CLIP4, CLOCK, CLTA, CLVS2, CNOT9, CNR2, CNTD1, COL21A1, COL4A4, COMMD8, CORO1C, CP, CPLX2, CPS1, CRB1, CREBRF, CRYZ, CSTF2, CUX2, CXCL9, CYB5R2, CYBRD1, DAB2, DCBLD2, DCDC2, DCTN5, DCUN1D5, DDAH1, DDHD1, DDX3X, DEGS1, DERL2, DHX9, DIXDC1, DLG2, DMRT3, DNAI4, DNAJC14, DNMBP, DNMT3A, DORIP1, DPAGT1, DPH6, DSCAML1, DSP, DST, DTNA, DTWD1, DUSP4, DUX4, EARS2, EFCAB11, EFR3A, EIF1AD, EIF2S2, EIF4E2, EIF4E3, ELAVL1, ELAVL4, ELN, EMC3, EMC8, EPB41L5, EPCIP, EPHB2, EPS15, ERAP1, ERC1, ERCC6L2, ERLIN1, ETNK1, ETS1, ETS2, EVA1A, EXOC2, F11R, F9, FABP7, FAM107A, FAM120A, FAM120AOS, FAM162A, FAM20B, FANCL, FBXO32, FBXO33, FECH, FFAR2, FGF12, FLT1, FMO2, FOXC1, FOXD4L5, FOXJ2, FOXK1, FOXN2, FOXO3, FPGT, FSIP1, FTO, FYB1, FZD3, FZD4, G0S2, G6PC2, GABRA2, GAD1, GALNT15, GBP6, GCC2, GCNT4, GDA, GDNF, GFRA1, GIGYF2, GLUD1, GNAQ, GNB5, GOLM2, GON7, GOPC, GOSR1, GP2, GPATCH2L, GPR12, GRIA3, GRIK3, GRIN2A, GRIP1, GSE1, GTF2A1, GUCD1, GUCY1A2, H2AC8, H2BC21, HABP2, HCAR2, HCAR3, HELB, HELZ, HEY2, HGF, HHEX, HIBADH, HIC2, HIF1A, HLA-DMB, HLF, HMGCR, HMMR, HNRNPA0, HNRNPK, HOXC4, HOXC9, HOXD3, HRH4, HS3ST4, HSF2, HSPD1, HYCC1, HYCC2, IDI2, IFT54, IGF2R, IGFBP3, IGSF3, IKZF1, IKZF2, IL17RD, IL7, ILF3, INSR, IQGAP1, IRAG1, IRGQ, ITGA6, ITGB7, ITGB8, ITPRID2, KALRN, KANSL1, KANSL3, KAT6A, KCNC2, KCNIP1, KCNJ10, KCTD2, KDELR3, KDM5A, KHNYN, KIAA0232, KIAA1549, KIAA1549L, KIDINS220, KLF12, KLF8, KLHL14, KLHL21, KLHL24, KMT2A, KMT5B, KPNA1, KPNA4, KREMEN1, KRIT1, KRT12, KRTAP4-3, LACTB2, LAP3, LARP4, LAYN, LCOR, LCT, LEKR1, LGI2, LHFPL5, LILRA1, LIN28B, LITAF, LMAN1, LMBR1, LMLN, LMNB2, LMO4, LMX1A, LNPEP, LRIG1, LRP8, LRRC59, LSAMP, LYN, LYPD6, LYRM2, MANEA, MAP3K2, MAP3K20, MAP3K9, MAP6, MAPK1IP1L, MAPK4, MAPRE1, MASP1, MAT2A, MATN2, MBD6, MBLAC2, MC2R, MCF2L2, MCPH1, MDGA2, MDM4, MEA1, MED14, MEF2B, MEF2C, MEOX1, METTL14, METTL21A, MEX3A, MICU3, MINDY2, MLF1, MLLT11, MLLT6, MME, MOB1A, MON2, MPHOSPH8, MPP7, MPZL2, MRPL19, MRPL45, MSTN, MTMR4, MTX3, MXD1, MXRA7, MYL12A, MYORG, N4BP2, NAA40, NAP1L2, NAPG, NCOA2, NCR3LG1, NDUFA10, NDUFA5, NEK2, NEK5, NEK7, NEUROD4, NFASC, NFAT5, NFATC4, NFU1, NFYA, NFYB, NHLH2, NHSL1, NKD1, NMUR2, NNT, NOAZFP, NOVA1, NPAS3, NPHS2, NR2C2, NRCAM, NRK, NSF, NSUN7, NTRK2, NUBP1, NUFIP2, NUP88, OGA, OGDHL, OGFRL1, OLFML2A, ONECUT2, OPCML, OPHN1, OPRK1, OSBPL3, OSGIN2, OTX2, PACSIN2, PAGR1, PAIP2B, PAK2, PAN3, PAPOLA, PAPOLG, PARD6B, PARD6G, PARP9, PARVA, PAX5, PAX6, PAXBP1, PCDH17, PCDH19, PCGF5, PCNX1, PCSK2, PCSK5, PDE10A, PDE1C, PDE4D, PDK3, PDLIM2, PDS5A, PEX11B, PEX2, PFDN4, PGS1, PHB1, PI15, PIAS2, PLCXD3, PLD5, PLEKHA7, PLEKHS1, PLPP6, PLPPR4, PLXDC2, PLXNA4, PMEPA1, PNMA1, PNPLA1, PODXL, POGLUT1, POLR1D, POLR3G, POT1, PPARA, PPP1R3B, PPP1R8, PPP2R3A, PPP2R5C, PPP6R3, PRELID2, PRICKLE2, PRKAA1, PRKCB, PRKG2, PRLR, PRR20A, PRR20B, PRR20C, PRR20D, PRR20E, PRR27, PRR9, PRRT4, PRUNE1, PRX, PSEN1, PSMB2, PSMC2, PSMD12, PTAR1, PTPDC1, PTPN12, PTPN14, PURB, PXYLP1, QNG1, RAB1A, RAB3B, RAB5A, RAB6A, RAB6C, RAB6D, RAB8A, RAF1, RAG1, RANGAP1, RAPGEF2, RASA2, RASA4, RASD2, RASL11A, RASSF8, RB1, RBFOX2, RBM15B, RBM17, RBM24, RBM44, RC3H1, RCAN1, RCHY1, RECK, RFPL4B, RFT1, RGPD4, RGPD5, RGPD6, RGPD8, RGS5, RIBC1, RIC1, RICTOR, RIMS2, RIMS3, RIOK3, RND3, RNF115, RNF125, RNF128, RNF130, RNF222, RNF8, RPL7L1, RPS23, RPS6KA6, RPS6KB1, RPUSD4, RRS1, RTKN2, RTN4, RUNX2, RWDD4, SANBR, SAPCD2, SAR1B, SARM1, SBSPON, SCAI, SCLT1, SCN4B, SCN9A, SEC14L3, SEC22C, SELENOT, SEMA3E, SEMA5A, SERBP1, SERINC1, SERTAD2, SESN3, SET, SETD7, SEZ6L, SFTPA2, SFXN1, SGCG, SGPL1, SH3BGRL2, SH3BP5, SH3GLB1, SH3PXD2A, SH3RF3, SH3TC2, SHC4, SHCBP1, SHFL, SHISA6, SIAH3, SIGLECL1, SIX4, SLC16A1, SLC16A6, SLC1A2, SLC24A4, SLC25A15, SLC26A7, SLC28A1, SLC30A4, SLC35B4, SLC38A1, SLC44A1, SLC4A10, SLC5A5, SLC6A15, SLC9A7, SLCO1A2, SMARCD1, SMC1B, SMCO4, SMIM10L1, SMIM21, SNAI2, SNAP23, SNAP91, SNTB2, SNX1, SNX27, SOBP, SOD1, SORT1, SOWAHC, SOX17, SP100, SPIN1, SPIN3, SPOCK1, SPON1, SPPL3, SPRED1, SPRTN, SPRY3, SPRYD7, SPTLC2, SRGAP3, SRL, SRP9, SRRM1, SSH2, SSTR2, ST6GALNAC5, ST8SIA1, STAM2, STEAP2, STK32A, STOX2, STRADA, STXBP6, SUMO1, SUOX, SV2B, SV2C, SYT13, TAF11, TAF1B, TANC1, TANC2, TAOK1, TAOK2, TBC1D24, TBC1D4, TBC1D5, TBCK, TCF12, TCF3, TCF7, TEAD4, TECTB, TFAP2A, TFE3, TGFA, THBD, THSD7A, TIPARP, TM9SF1, TMEFF1, TMEM154, TMEM185B, TMEM192, TMEM232, TMEM237, TMEM268, TMEM59, TMEM87B, TMX4, TNFAIP3, TNKS, TNPO1, TNS3, TOX3, TPP2, TPRG1, TRABD, TRAF2, TRAF3, TRAF6, TRAK1, TRAPPC11, TRAPPC8, TRDMT1, TRIAP1, TRIB2, TRIB3, TRIM10, TRIM33, TRIM34, TRIM36, TRIM38, TRIM39, TRIM59, TRIM6-TRIM34, TRIM66, TRMT13, TRMT2B, TRMT5, TSPAN3, TSPO2, TSR1, TTC14, TTC7B, TUB, TXK, TXNIP, UACA, UBAP1, UBE2E3, UBE2H, UBE2K, UBFD1, UBN2, UEVLD, UGT2B10, UGT2B28, UGT2B7, ULK2, UNC13A, UNC13B, USH2A, USP18, USP37, USP42, UST, UTP15, UTP23, UXS1, VANGL1, VAPB, VAV3, VEZF1, VWC2, WARS2, WBP1L, WDR48, WDR7, WNK1, WTAP, WWTR1, XPNPEP3, XPO4, XPO6, YIPF5, YIPF6, YTHDF2, YWHAG, ZBTB10, ZBTB20, ZBTB43, ZC2HC1C, ZC3HAV1, ZDHHC21, ZEB1, ZEB2, ZFP1, ZFTA, ZFX, ZFYVE26, ZHX3, ZKSCAN1, ZMYM2, ZNF12, ZNF140, ZNF189, ZNF236, ZNF24, ZNF248, ZNF250, ZNF257, ZNF264, ZNF268, ZNF273, ZNF322, ZNF37A, ZNF395, ZNF396, ZNF407, ZNF441, ZNF502, ZNF510, ZNF516, ZNF544, ZNF592, ZNF611, ZNF618, ZNF674, ZNF704, ZNF707, ZNF708, ZNF709, ZNF71, ZNF721, ZNF736, ZNF74, ZNF77, ZNF780B, ZNF814, ZNF827, ZNF831, ZNF90, ZWINT
